Paper: PMC8320593
Source: Rummagene, which extracts columns of genes from supplementary tables. Genes are given as human symbols even where the study used another organism, and not in the table's order.

Column: Table_1.xlsx-COPD_proteins-Unnamed_1
Caption: with healthy controls. Detailed information on protein names and P values is presented in **Supplementary Table 1**  Detailed information on the list of plasma proteins with significant differences between COPD patients and healthy controls  Click here for additional data file
Genes (30): CCL11 CDCP1 CST5 CCL13 CD5 CD40 DNER TNFRSF9 CXCL9 CCL23 LTA CCL25 CCL7 IL18 CXCL10 HGF TNF TNFSF11 MMP10 CCL3 SULT1A1 CX3CL1 CXCL8 TNFRSF11B IL6 CCL4 VEGFA SLAMF1 CXCL11 CCL2

Column: Table_1.xlsx-COPD_proteins-Unnamed_4; Table_1.xlsx-Protein_annotation-User_ID; Table_1.xlsx-Protein_annotation-Symbol
Genes (39): CX3CL1 S100A12 CD274 IL10RB VEGFA CST5 CD40 CDCP1 IL6 HGF CXCL11 CXCL9 SULT1A1 DNER CXCL10 TNFRSF11B CCL4 CXCL8 CCL13 TGFA MMP10 CD5 TNFRSF9 CASP8 EIF4EBP1 CCL7 CSF1 CCL25 TNF CCL3 CCL11 LTA SLAMF1 CCL23 TNFSF11 IL18 FLT3LG CCL2 LIFR

Column: Table_1.xlsx-Protein_annotation-Ensembl_Gene_ID
Genes (36): CD274 CCL4 IL10RB CCL13 HGF CXCL8 CCL23 CD40 CST5 CDCP1 VEGFA CCL11 CXCL9 CXCL11 CX3CL1 CSF1 TNFRSF11B TNFRSF9 FLT3LG IL6 TGFA CXCL10 CD5 CCL25 IL18 LIFR S100A12 CCL7 CASP8 CCL2 TNFSF11 EIF4EBP1 MMP10 SULT1A1 SLAMF1 DNER
